Source: Rummagene, which extracts columns of genes from supplementary tables. Genes are given as human symbols even where the study used another organism, and not in the table's order.

Genes (7): C4A C7 C6 C5 C2 C9 C3
Column: IJMICRO2020-8526581.nxml--Colony_observation
Caption: as follows: a round colony form, flat edges, and white to creamy white color (**Table 1**)  Morphological characterization of purified isolatesColony sizeC1C2C3C4C5C6C7C8C9

Paper: PMC7068145
